Paper: PMC4407382
Source: Rummagene, which extracts columns of genes from supplementary tables. Genes are given as human symbols even where the study used another organism, and not in the table's order.

Column: 12974_2015_Article_288.nxml--Unnamed_0
Caption: the IGFs and related proteins measured in plasma and CSF are listed in Table **2**  IGFs and related protein levels in the plasma and CSFMedian (IQR) (ng/ml)IGF1IGF2IGFBP1IGFBP2IGF2R
Genes (5): IGF1, IGF2, IGF2R, IGFBP1, IGFBP2
